Source: Rummagene, which extracts columns of genes from supplementary tables. Genes are given as human symbols even where the study used another organism, and not in the table's order.

Genes (271): ABCB1, ABCC1, ABCG2, ACE, ACHE, ADORA3, AHR, AKR1B1, AKR1B10, AKR1C1, AKR1C2, AKR1C3, AKR1C4, ALB, ALOX15, ALOX5, ALOX5AP, ALPL, ANPEP, APP, AURKA, BACE1, BBOX1, BCHE, BCL2, BCL2L1, BDKRB2, BRAF, C1R, CA1, CA12, CA13, CA14, CA2, CA3, CA4, CA5A, CA5B, CA6, CA7, CA9, CAPN1, CAPN2, CASP3, CASP7, CBR1, CCR2, CCR5, CDK2, CELA1, CES1, CES2, CHRNA7, CNR1, CNR2, COMT, CPA1, CPA3, CPB2, CRHR1, CSF1R, CSNK1D, CSNK2A1, CSNK2A2, CTRB1, CTSB, CTSK, CTSL, CXCR2, CYP11B1, CYP11B2, CYP19A1, CYP1B1, DAO, DHFR, DHODH, DNM1, DNMT1, DPP4, DRD2, DUSP3, DYRK1A, EGFR, EGLN3, EIF4A1, ELANE, ENPEP, EP300, EPHX1, ERBB2, ERCC5, ERN1, ESR1, ESR2, F11, F3, FAAH, FABP3, FABP4, FDPS, FEN1, FFAR1, FGFR1, FOLH1, FUT4, FUT7, GCGR, GPBAR1, GPR35, GPR55, GRIN1, GRK2, GRM1, GRM2, GRM4, GRM5, GSK3B, GSR, HCAR2, HCRTR2, HDAC1, HDAC2, HDAC3, HDAC6, HDAC8, HIF1A, HSD11B1, HSD17B2, HSD17B3, HSP90AA1, HTR1A, HTR6, IDO1, KCNH2, KDM2A, KDM3A, KDM4A, KDM4C, KDM4E, KDM5C, KDM6B, KDR, KIF11, KIT, KLK1, KLK2, KMO, LDHA, LDHB, LIPE, LRRK2, LTA4H, MAOA, MAOB, MAP2K1, MAP2K2, MAPK1, MAPK11, MAPK14, MAPT, MCL1, MELK, MET, METAP1, MGLL, MMP1, MMP12, MMP13, MMP14, MMP2, MMP9, MT-ND4, NFE2L2, NOS3, NOTUM, NOX4, NPY5R, NR4A1, OPRD1, OPRK1, P2RX7, PABPC1, PAM, PARP1, PDE10A, PDE5A, PDE7A, PDGFRB, PDK1, PGD, PGF, PGR, PHLPP2, PIK3CA, PIK3CB, PIM1, PLA2G10, PLA2G2A, PLA2G2D, PLA2G5, PLA2G7, PLAU, PLEC, POLB, PPARA, PPP1CA, PREP, PRKCA, PRKCD, PRKCQ, PTAFR, PTGDR2, PTGER4, PTGS1, PTGS2, PTK2, PTPN1, PTPRG, QDPR, RAF1, RARA, RARB, RARG, RELA, REN, RGS4, RGS8, RNPEP, RPS6KB1, RXRA, RXRB, RXRG, SCARB1, SERPINE1, SHBG, SLC16A1, SLC22A6, SLC6A2, SLC6A3, SLC6A4, SLC7A11, SNCA, SPHK1, SPHK2, SQLE, SRD5A2, ST3GAL3, STAT1, STAT3, TAS2R31, TDP1, TERT, THRA, THRB, TLR4, TLR9, TMIGD3, TNF, TNFRSF1A, TNKS, TNKS2, TPMT, TRPA1, TSPO, TTR, TYMS, TYR, VCP, VEGFA, WDR5, YWHAG
Column: 41598_2024_58877_MOESM3_ESM.xlsx-Table_3_Topological_Parameters-Unnamed_14; 41598_2024_58877_MOESM3_ESM.xlsx-Table_3_Topological_Parameters-Unnamed_21

Paper: PMC11058257
